Paper: PMC9250025
Source: Rummagene, which extracts columns of genes from supplementary tables. Genes are given as human symbols even where the study used another organism, and not in the table's order.

Column: mmc2.xlsx-HIV1_MDA5-Name
Caption: RNA virus infection and in particular Y RNAs (Figures 1B, S1F, S1I, and S1L; **Table S1**)  Table S1: Individual RNA enrichment to RLRs during RNA virus infection, related to Figure 1
Genes (9): ADCY5, AGBL1, FAM227B, HIP1, ITGAM, KSR2, NCOA7, RAB13, THBS4

Column: mmc2.xlsx-MV_LGP2-Name
Caption: RNA virus infection and in particular Y RNAs (Figures 1B, S1F, S1I, and S1L; **Table S1**)  Table S1: Individual RNA enrichment to RLRs during RNA virus infection, related to Figure 1
Genes (32): AGFG2, AHNAK, ALYREF, CALM1, CDK9, COQ7, DNAJA2, DNAJC17, DST, EHD4, EIF5A, EIF5AL1, FSCN3, GLIS2, IL40, LSM12, MACF1, MIX23, NUTF2, PANK4, PIM1, PLEC, PPIB, RPN1, SNX9, SOX12, THOC6, TOMM22, TRAPPC14, TSPAN15, USF1, ZBTB22

Column: mmc2.xlsx-NI_LGP2-Name
Caption: RNA virus infection and in particular Y RNAs (Figures 1B, S1F, S1I, and S1L; **Table S1**)  Table S1: Individual RNA enrichment to RLRs during RNA virus infection, related to Figure 1
Genes (103): AMH, ANKFN1, ANKRD55, AP1M2, APOLD1, ARHGAP36, ARMH1, BEST3, BPIFC, CCDC170, CCDC62, CCDC88B, CD36, CEL, CEP290, CNR2, COL7A1, CORO7, CTF1, CTSK, CUBN, CYP4F22, DLEC1, DRICH1, EME1, EPSTI1, F13A1, FAM186A, FBN3, FBXO47, FER1L5, FERMT3, FTCD, FTCDNL1, GDF15, GDF5, GDPD5, GPR61, GSDMB, GSG1L, HCK, HORMAD2, IL17RE, IL40, JAK3, LCK, LRCH4, MATN1, MIP, MMP28, MYBPC1, MYH3, MYH7B, MYL11, MYO15A, MYO18B, MYOZ2, NBPF12, NBPF14, NBPF20, NEGR1, NELL1, NINJ2, NPW, OTOGL, PALM2AKAP2, PHETA2, PIWIL2, PLA2G1B, PMFBP1, POM121L2, POU2F2, POU2F3, PP2D1, PPP1R27, PROM2, R3HDM1, RAB37, RANBP3L, REC8, RGL3, RHBDL2, RHOJ, RIN3, RPL3L, SAMD7, SPACA6, SPATA9, SPTBN5, STAC3, TEX11, TFR2, TLCD3B, TPRG1, TRIM54, TSPOAP1, UCP3, UPK2, VEPH1, WFDC3, ZACN, ZNF284, ZNF843
